Paper: PMC13807778
Source: Rummagene, which extracts columns of genes from supplementary tables. Genes are given as human symbols even where the study used another organism, and not in the table's order.

Column: v1.xml-Table_2-Formulation_I_D; v1.xml-Table_4-Formulation_I_D
Genes (8): F7, ATP5PF, F10, F8, F5, F9, F3, F2
